Paper: PMC10957580
Source: Rummagene, which extracts columns of genes from supplementary tables. Genes are given as human symbols even where the study used another organism, and not in the table's order.

Column: fcvm-11-1349417.nxml-Table_1-Gen
Genes (5): ACTB GAPDH HPRT1 MPC1 MPC2
